Paper: PMC11525193 (part 2 of 2)
Gene lists read by software from the paper's tables and supplementary files (Rummagene). Names were converted to human gene symbols, whatever the organism studied; row order is not kept.

Column: 41588_2024_1913_MOESM3_ESM.xlsx-ST6_PPI_0_9-Unnamed_12
Genes (348): SPEG, LIPC, RASGRP3, SLFN14, TFRC, FAM222B, TFCP2L1, UGT1A6, ANTXR1, SLC27A3, THPO, RRAS2, SLC30A8, VEGFA, IQGAP2, EFNB1, PLOD2, MILR1, CYP19A1, STIM1, ABCA6, BCL6B, CEBPE, RASSF3, PROZ, CRIM1, MKRN3, APOE, SIGLEC1, ADAM12, EVI5, TACC1, IL6, F5, TLE3, TRIM49D1, RUNX1, ANK1, PALM2AKAP2, ANGPTL8, CD36, PRIM1, UGT1A4, MRC1, CHTF18, CACNA1S, NISCH, HNRNPAB, AEBP1, CARM1, CYP2A7, ABCG2, UBN1, RGS11, RREB1, SEMA3C, PPP1R16A, PTBP1, EXOC3L4, SLC20A2, ABCB11, SLC39A12, PDZK1IP1, NFIA, IL1R1, UGT1A3, OTUB1, PLAG1, GATAD2A, MUC8, TRPT1, VDAC3, ANO5, SLC14A2, SLCO1B1, GCKR, TLCD2, OSM, S1PR1, IGSF23, ALPL, MYO9B, RAB3IL1, NPC1L1, TM6SF2, DNAH1, ADAMTS6, HSD17B6, TBC1D23, HKDC1, IGF2BP2, SPTBN2, DAB2, IHH, IKZF1, ALB, ESRRA, TNFRSF11A, SNTB1, UBE2H, IFITM5, SPIC, BUD13, MGST1, BCAS3, CXCR2, CETP, CACNA2D1, KCNQ1, TNFRSF13B, EFCAB6, ALDH1A2, CABLES1, ZNF517, LPA, TNFSF12-TNFSF13, UGT1A8, IL4R, SYNJ2, CHAD, FCRLA, ZEB2, CIMAP1A, MRPL23, AXIN1, SLCO1B3, APOB, MECOM, TPM4, TOPBP1, NBPF3, GPR101, ITGB3, HOXD11, ITPK1, GOT2, UGT1A10, NUP93, GMPR, KNG1, FUT2, GATA3, PLCG1, SH2B3, F7, GOT1, HEY1, CYP26B1, TRIP11, ASGR2, KLHL3, GNA15, TFR2, GP1BA, CDCA7, ETV6, PMS2, VLDLR, CSGALNACT1, MXD1, RAB2B, G6PC2, CDKN1B, MACROD1, LDHB, LILRB5, NSMCE2, ZFPM1, TNFRSF17, IL17RA, WBP1L, DNMT3A, GCSAML, CBFB, MIDEAS, APOLD1, FBN1, ABCA1, RGL3, CRELD1, HBS1L, EIF2B5, SLC16A6, TMCC2, IGFL1, PGPEP1L, EIF4G3, FCER2, WNK4, ATP2B1, ACOXL, S1PR4, EGLN1, FLT3, NCLN, E2F2, STAB2, FECH, TINAG, PPARA, TNFSF13, HCAR3, ADAMTSL5, TADA1, ARHGEF3, OR2W3, MTX1, FCGRT, PTCH1, ATG16L1, COL4A1, C11orf58, CSF2RB, CMIP, PRKAA2, LUC7L, EFEMP1, TBC1D16, ZNF468, TF, CASZ1, TRIM5, LY75-CD302, SLC33A2, IL6R, SGCA, CLEC16A, HBB, AGBL1, PIGQ, KAT7, PCSK9, GH1, APOA1, IL5RA, PTTG1IP, IRF8, TMPRSS6, DLG5, DIS3L2, ACAN, DUSP22, IGF1R, CFAP65, TMEM236, ST6GAL1, CAPN1, MEF2C, APOA5, ACACB, PDE4A, ZPR1, GLIS3, DDAH1, SLC12A7, DNM3, FGFR4, CACNG1, SLC7A8, CDK6, NPRL3, SLC47A1, VSIR, BCKDHB, ADAMTS17, ADAMTSL1, KBTBD2, CD22, MLLT3, EVC, GLDN, ACAP2, EGLN2, F12, FBXW11, CALM3, SMOX, SLC22A12, FLT3LG, TERT, CPS1, SMPD3, HDGFL2, PRG3, FIBIN, ACTL6B, RTL5, B4GALNT3, FGF18, IGFBP3, MTMR3, SLC22A2, SND1, PIEZO1, PROCR, N4BP2L1, TSPOAP1, CBL, MTARC1, PEAR1, GNA11, TRIM58, MAMSTR, GIPR, CD163L1, CSF1, ZNF70, LCORL, ENPP1, AQP1, ARHGAP39, BCORL1, PCSK6, NOX4, FAM234A, SLC12A3, SESN2, HNF1A, CCND3, NR1I3, MAX, ZBTB16, GYPE, NSD2, ZNF7, MTHFD2L, NLRP3, LPO, AP3D1, ACVR1C, ESR2, QSOX2, SAMD4A, FCGR2B, NDUFB5, STX7, SLC2A9, TMC6, SLC4A1, GCK, L3MBTL3, F10, ALDOB, SCARB1, PCSK5, TXNL4B, PHF19, LDLR

Column: 41588_2024_1913_MOESM3_ESM.xlsx-ST6_PPI_0_9-Unnamed_14
Genes (343): FCRLA, ARHGAP39, EGLN2, IL5RA, ZPR1, GNA11, SLC14A2, TMEM236, UGT1A10, ZNF517, ST6GAL1, HNF1A, SLC27A3, SPEG, KAT7, SEMA3C, TFCP2L1, UBN1, CAPN1, FAM222B, DNAH1, PTTG1IP, DNMT3A, ESRRA, PRKAA2, BCL6B, CACNA1S, PEAR1, LILRB5, HCAR3, TSPOAP1, FUT2, CDK6, TLCD2, ZNF468, APOLD1, F12, HEY1, IL4R, ACACB, ARHGEF3, IKZF1, SCARB1, IGF2BP2, GP1BA, NFIA, GYPE, COL4A1, TBC1D16, PLOD2, F5, NSD2, ALPL, DIS3L2, PRIM1, ACTL6B, BCAS3, NBPF3, ENPP1, PHF19, CRIM1, SLCO1B3-SLCO1B7, MTMR3, RRAS2, PIEZO1, ALDH1A2, IGF1R, IRF8, ACAN, APOB, ADAMTSL5, SLC33A2, B4GALNT3, UGT1A4, GOT2, EXOC3L4, NSMCE2, SLC4A1, THPO, NPRL3, PCSK9, TF, SYNJ2, ESR2, DNM3, ITGB3, IL1R1, FLT3LG, MAX, PCSK5, VSIR, WBP1L, HNRNPAB, FCER2, PIGQ, ADAMTSL1, LIPC, GLDN, TNFRSF11A, DAB2, FCGRT, NISCH, MILR1, CIMAP1A, ACVR1C, L3MBTL3, ABCG2, IL6R, DDAH1, SLCO1B1, PDZK1IP1, CYP26B1, IQGAP2, F7, FGF18, TM6SF2, GLIS3, GH1, EIF4G3, PALM2AKAP2, CSF2RB, HSD17B6, TRIM49D1, SLCO1B3, ZBTB16, ANO5, NR1I3, GATA3, IGFBP3, GCKR, CDCA7, LPO, CD163L1, CPS1, ZFPM1, MTARC1, MLLT3, MXD1, TMCC2, S1PR1, SPTBN2, IL6, HDGFL2, GIPR, CMIP, PCSK6, SLC47A1, APOA1, TFRC, CETP, CARM1, TACC1, BCKDHB, ATP2B1, PROZ, MEF2C, GCK, VEGFA, ACOXL, ALDOB, ATG16L1, APOE, MYO9B, LDLR, FAM234A, HBS1L, IL17RA, FIBIN, ABCB11, SLC16A6, RTL5, SLC20A2, VDAC3, EVC, TLE3, E2F2, FECH, CABLES1, CSF1, KNG1, LPA, CLEC16A, KCNQ1, ETV6, SH2B3, ABCA6, G6PC2, SNTB1, AP3D1, KLHL3, EFEMP1, ANK1, CXCR2, EFCAB6, LY75-CD302, CFAP65, NUP93, CRELD1, UGT1A6, CALM3, STIM1, BUD13, SLC30A8, TRIM5, MGST1, SGCA, KBTBD2, OSM, CHAD, TFR2, SAMD4A, TBC1D23, ITPK1, UGT1A1, TNFSF13, LUC7L, AEBP1, RAB2B, TERT, ZNF7, CDKN1B, TRPT1, ADAMTS6, GCSAML, MACROD1, TADA1, FCGR2B, MTX1, SPIC, DLG5, TNFSF12-TNFSF13, NCLN, ABCA1, ASGR2, TNFRSF13B, GPR101, FBXW11, IGSF23, BCORL1, HKDC1, RASSF3, QSOX2, CYP19A1, TRIP11, NPC1L1, NLRP3, CASZ1, EFNB1, MIDEAS, DUSP22, RREB1, SLC22A12, TNFRSF17, MKRN3, PPP1R16A, SLC2A9, SLC7A8, RAB3IL1, SESN2, OR2W3, GNA15, TRIM58, TXNL4B, ADAM12, CACNG1, CSGALNACT1, NOX4, AXIN1, SND1, OTUB1, FGFR4, SLC22A2, PDE4A, C11orf58, PGPEP1L, FBN1, SLC12A7, RASGRP3, ANGPTL8, GMPR, TINAG, PROCR, TOPBP1, S1PR4, CACNA2D1, IHH, ZNF70, CD22, CCND3, EIF2B5, PLCG1, WNK4, MRPL23, IGFL1, FLT3, ADAMTS17, TMPRSS6, PRG3, TPM4, F10, LCORL, PLAG1, CD36, UBE2H, RGL3, MECOM, SLC39A12, SLFN14, ACAP2, STAB2, SMOX, ALB, ANTXR1, STX7, SIGLEC1, EVI5, HOXD11, ZEB2, RGS11, RUNX1, PTBP1, MTHFD2L, APOA5, PPARA, CYP2A7, GOT1, LDHB, CBFB, EGLN1, CHTF18, TMC6, NDUFB5, CEBPE, N4BP2L1, IFITM5, HBB, CBL, VLDLR, SLC12A3, GATAD2A, PTCH1, SMPD3, MAMSTR

Column: 41588_2024_1913_MOESM3_ESM.xlsx-ST7_pLOF_PPI_0_1-Unnamed_12
Genes (26): HBM, FAM47E-STBD1, MGST1, SLC27A3, EGF, LILRB5, HBP1, CSF2RB, ABCA6, UGT1A4, ALDH1A2, PRG3, MPL, SLFN14, ALPL, OBSCN, NPC1L1, TNFRSF13B, GCSAML, SCIN, GMPR, SLC22A12, CD36, LPL, ARHGAP45, ABCG2

Column: 41588_2024_1913_MOESM3_ESM.xlsx-ST7_pLOF_PPI_0_1-Unnamed_15
Genes (26): ALDH1A2, HBP1, LILRB5, SCIN, OBSCN, CD36, SLC22A12, GMPR, GCSAML, MGST1, STBD1, NPC1L1, HBM, ABCG2, MPL, SLFN14, ABCA6, EGF, TNFRSF13B, ALPL, PRG3, CSF2RB, LPL, UGT1A4, ARHGAP45, SLC27A3

Column: 41588_2024_1913_MOESM3_ESM.xlsx-ST8_Missense_PPI_0_1-Unnamed_12
Genes (250): ANO5, TRIM58, RNF213, WDR72, IL17RA, CD36, SLC47A1, LRIG1, TFR2, PNPLA3, ALAD, NBEAL2, GIT2, VSIR, FIBIN, PDE3A, WNK4, FLT3LG, SESN2, MFSD12, HROB, ALDH2, RGL3, SLCO1B3, TIMD4, MTX1, CFAP184, CASR, ALDOB, ARHGAP36, LILRB5, IER2, SLC22A12, SCAMP2, ZBTB7A, HNRNPLL, TRIM5, PLCE1, M6PR, AEBP1, CPS1, TNFSF12-TNFSF13, NEB, ABCB11, CSF1, TFRC, SIGLEC1, IGFBP3, POC5, TNFRSF13B, WEE1, ASGR2, TF, TADA1, SLC14A2, ADH1B, CNOT12, TFCP2L1, APOE, RAB3IL1, RADX, PKLR, GMPR, IFITM2, MYO18B, NDOR1, PPARA, GOT2, PCSK9, SLC22A13, MMP2, EGLN1, TNFRSF17, IQGAP2, ZNF462, SIGLEC11, DNAH2, ACACB, G6PC2, APOB, SLC12A3, GCKR, SYNJ2, ABCC2, TNNT2, PRIM1, FCGR2B, NRTN, ABCC8, SLC27A3, SLC30A8, TOPBP1, FGFR4, RYR1, CHAD, ATG16L2, SLC4A1, ZBTB11, ALOX15, CXCR2, ADAMTS17, PDE8A, GC, LDLR, MRC2, FCGRT, EVI5, OSM, GP1BA, PROCR, SV2C, TMPRSS6, SLCO1B1, CD163L1, KNG1, F5, GPR39, PIEZO1, ZSWIM3, ABCA7, SLC16A6, PLOD2, CAND2, KCNJ15, HNF1A, SFMBT1, CRISPLD2, SLC25A37, ABCA1, FLT3, PIK3AP1, PLD1, GPR101, CETP, EXOC3L4, HGFAC, APOA5, EPX, HRG, ZNF143, EPOR, ZNF517, GARIN5A, SERPINA5, TCF3, TTN, AP1G2, MCM2, DPAGT1, PFAS, TM6SF2, FUT2, CYP26B1, KLF1, MTARC1, IL4R, EVC, CEP164, ADRB2, FCGR2A, TAL1, CACNG1, SCARB1, ANGPTL8, GIPR, FAM180A, CACNA1S, RRBP1, UGT1A3, ABCG2, CRIM1, ABCG8, ITGB3, CSF2, PAX4, TET1, GYS1, SP7, PCK1, HMGCR, COQ6, IHH, ACAN, F7, ALPL, SLC12A7, TUBB1, CITED1, PLEKHN1, APOH, FOXM1, STARD13, ABCG5, SLC35E3, LRPPRC, CSGALNACT1, EIF2AK3, PANX1, CD163, ZNF70, IQGAP3, APOA1, SLC22A2, PPP1R16A, TBC1D4, PARD6B, FBN2, FBXO40, RHPN2, ACTN1, LRP2, S1PR4, TPCN2, CFAP65, NPC1L1, SSX7, SLC14A1, ZFAT, SH2B3, GH1, ENPP1, SLC39A5, LAMA5, KCNJ11, GOT1, SHC1, HKDC1, CHAF1A, RREB1, CPN2, UGT1A4, APOC4, MTMR11, CEP83, CBL, TMC6, NDUFB5, FUT6, FBN1, PXDN, GLP1R, WDR81, TNFSF13, LSP1, STAB2, JAK2, RTL1, LIPC, RUNX3, LY75-CD302

Column: 41588_2024_1913_MOESM3_ESM.xlsx-ST8_Missense_PPI_0_1-Unnamed_15
Genes (251): EVI5, TF, TAL1, PLEKHN1, ITGB3, PDE3A, SLC4A1, FBXO40, F7, RAB3IL1, JAK2, FUT2, NDUFB5, MMP2, SCAMP2, GC, DNAH2, PPP1R16A, PDE8A, SLC14A1, HMGCR, AP1G2, EPX, ALDH2, LDLR, STARD13, EIF2AK3, ALAD, PLD1, AEBP1, ALOX15, TOPBP1, CSF1, CYP26B1, NRTN, SLC39A5, TCF3, SLC22A13, ACACB, TMC6, SLC27A3, ASGR2, SLCO1B3, TNNT2, ZNF70, FGFR4, FCGRT, GH1, CACNG1, LRIG1, SYNJ2, LRPPRC, DPAGT1, MCM2, PARD6B, ZNF462, CAND2, WDR81, IQGAP2, GCKR, CSF2, POC5, PPARA, NEB, CD36, ABCA1, UGT1A4, CACNA1S, IER2, NPC1L1, CSGALNACT1, TMPRSS6, PCK1, PIK3AP1, GP1BA, TNFRSF13B, PFAS, EGLN1, TFCP2L1, HRG, EVC, IQGAP3, PAX4, LSP1, TRIM58, LILRB5, RGL3, ABCC2, CPS1, FCGR2B, SHC1, G6PC2, SCARB1, NDOR1, SLCO1B1, ZBTB11, SERPINA5, ADH1B, GIT2, COQ6, SLC22A12, ACAN, IL17RA, SLC22A2, PNPLA3, WEE1, SIGLEC11, OSM, CRISPLD2, ZSWIM3, CBL, MYO18B, PROCR, APOH, CFAP184, SLC30A8, NPR2, M6PR, WDR72, FAM180A, IHH, CXCR2, WNK4, CHAF1A, TTN, SIGLEC1, FIBIN, ZNF143, CITED1, IL4R, CEP164, SP7, KNG1, TBC1D4, SLC47A1, HKDC1, ATG16L2, GYS1, APOB, APOA1, PKLR, TNFRSF17, CD163, ABCG8, ALDOB, MTX1, TUBB1, ZBTB7A, MFSD12, SLC12A3, RUNX3, VSIR, SSX7, SFMBT1, FBN1, GPR39, TRIM5, EXOC3L4, PCSK9, SLC14A2, PXDN, ABCC8, ZFAT, TPCN2, RRBP1, PANX1, NBEAL2, HNF1A, FOXM1, CPN2, APOE, CD163L1, STAB2, KCNJ11, ADAMTS17, RHPN2, LRP2, IGFBP3, CEP83, RADX, RREB1, TFR2, ARHGAP36, PLCE1, GLP1R, EPOR, RTL1, PRIM1, SV2C, F5, HROB, GPR101, GIPR, CNOT12, KLF1, ANO5, RNF213, ABCG5, ZNF517, MRC2, FCGR2A, ALPL, PHF24, LIPC, S1PR4, CETP, ABCA7, SLC16A6, FBN2, GARIN5A, TM6SF2, FLT3LG, PLOD2, SESN2, FLT3, GOT1, LAMA5, RYR1, APOA5, MTARC1, ADRB2, HNRNPLL, CRIM1, LY75-CD302, IFITM2, HGFAC, TNFSF12-TNFSF13, SH2B3, APOC4, TFRC, TIMD4, CFAP65, CASR, TNFSF13, SLC12A7, ABCG2, ANGPTL8, SLC35E3, CHAD, TADA1, GMPR, SLC25A37, PIEZO1, TET1, ENPP1, KCNJ15, FUT6, GOT2, MTMR11, ACTN1, ABCB11

Column: 41588_2024_1913_MOESM3_ESM.xlsx-ST9_Pathogenic_PPI_0_1-Unnamed_12; 41588_2024_1913_MOESM3_ESM.xlsx-ST9_Pathogenic_PPI_0_1-Unnamed_15
Genes (11): F7, HBB, SLC12A3, ALPL, UGT1A4, ABCG5, TNFRSF13B, FECH, RNF213, SLC22A12, CD36

Column: 41588_2024_1913_MOESM3_ESM.xlsx-ST10_Cryptic_Splice_PPI_0_1-Unnamed_13
Genes (26): G6PC2, SLC67A1, TCHP, SYNJ2, CRISPLD2, SFXN2, MYO1B, SPEG, ITGA1, EXOC2, GBA2, STYXL1, TRABD, LILRB5, MMP2, ANO5, TERT, FLT3, ATP6V0A4, CETP, SHC1, CD163L1, TFCP2L1, KLB, GIPR, SNTB1

Column: 41588_2024_1913_MOESM3_ESM.xlsx-ST11_CFP_PPI_0_9-Unnamed_12; 41588_2024_1913_MOESM3_ESM.xlsx-ST11_CFP_PPI_0_9-Unnamed_14
Genes (38): MIDEAS, NFIA, SCARB1, RUNX1, NBPF3, SAMD4A, HBS1L, HBB, TRPT1, VLDLR, PEAR1, UBE2H, PHF19, ETV6, MTMR3, BCL6B, HNRNPAB, CEBPE, PALM2AKAP2, CCND3, ABCA6, KAT7, NPRL3, FBXW11, PTCH1, TSPOAP1, RAB2B, ADAM12, PCSK9, FCER2, KCNQ1, LIPC, CMIP, CABLES1, E2F2, STX7, TFCP2L1, NOX4

Column: 41588_2024_1913_MOESM3_ESM.xlsx-ST12_Non_lead_PPI_0_9-Unnamed_10; 41588_2024_1913_MOESM3_ESM.xlsx-ST12_Non_lead_PPI_0_9-Unnamed_13
Genes (61): SLC2A9, FUT2, SMPD3, SLCO1B1, OSM, EXOC3L4, LCORL, THPO, ACAN, NSD2, MTX1, ZPR1, EIF2B5, UGT1A6, UGT1A10, TSPOAP1, SLCO1B3, OR2W3, SAMD4A, GCSAML, TF, QSOX2, SH2B3, ATP2B1, IFITM5, FBN1, PLAG1, GATAD2A, BUD13, BCL6B, FBXW11, ENPP1, FCGR2B, ABCA1, SLC12A7, C11orf58, HBS1L, BCKDHB, KBTBD2, FCRLA, TM6SF2, ADAM12, FGF18, APOA5, SLC20A2, CDK6, TNFSF12-TNFSF13, UGT1A4, CD163L1, ACOXL, TBC1D23, IL6, MAMSTR, DNMT3A, WBP1L, TNFSF13, TOPBP1, MILR1, SLCO1B3-SLCO1B7, CYP26B1, UGT1A1

Column: 41588_2024_1913_MOESM3_ESM.xlsx-ST12_Non_lead_PPI_0_9-Unnamed_16
Genes (61): IFITM5, KBTBD2, CYP26B1, UGT1A4, EXOC3L4, NSD2, UGT1A8, SAMD4A, IL6, TOPBP1, C11orf58, QSOX2, BCL6B, EIF2B5, UGT1A6, MILR1, OR2W3, SLCO1B3, ACAN, PLAG1, THPO, TM6SF2, TSPOAP1, LCORL, MAMSTR, HBS1L, ADAM12, ZPR1, SLC12A7, ATP2B1, SH2B3, TBC1D23, UGT1A10, TNFSF13, CDK6, GCSAML, ENPP1, TF, FBXW11, CD163L1, FCGR2B, UGT1A3, FBN1, FGF18, DNMT3A, SMPD3, FUT2, SLC2A9, ACOXL, SLC20A2, TNFSF12-TNFSF13, WBP1L, SLCO1B1, MTX1, BCKDHB, GATAD2A, APOA5, BUD13, OSM, FCRLA, ABCA1

Column: 41588_2024_1913_MOESM3_ESM.xlsx-ST13_Druggable_PPI_0_9-Unnamed_12
Genes (144): ABCA1, FCER2, PPARA, PCSK6, IGFBP3, VSIR, SLCO1B1, ABCB11, WNK4, FCGRT, SEMA3C, PRKAA2, SLC47A1, CARM1, TNFRSF11A, ENPP1, UGT1A6, ADAMTS17, TINAG, KNG1, ADAMTSL1, NLRP3, QSOX2, CYP26B1, CRIM1, GH1, TERT, HCAR3, PTBP1, FLT3LG, IL6, EFNB1, FGFR4, MRC1, CSF2RB, CACNG1, FLT3, THPO, GIPR, LDLR, TNFRSF13B, UGT1A3, KLHL3, KCNQ1, PDE4A, HKDC1, PROZ, CYP19A1, ALDH1A2, CD163L1, FGF18, CD36, PCSK9, LPO, HBB, AEBP1, CYP2A7, CALM3, EFEMP1, ESR2, FCRLA, GYPE, IGFL1, CD22, DNMT3A, F10, TNFRSF17, GCK, ALB, PCSK5, SLC4A1, ST6GAL1, CSF1, SLC22A12, IL17RA, EGLN1, OSM, ADAM12, ITGB3, NR1I3, NOX4, SCARB1, SLC7A8, ABCG2, APOA1, SLC12A3, MGST1, EGLN2, GP1BA, FCGR2B, LDHB, CPS1, PROCR, IL1R1, S1PR4, IGF1R, ESRRA, IL5RA, LPA, IHH, ACAN, LILRB5, TFRC, CACNA2D1, CXCR2, CHAD, ACVR1C, LIPC, SLC12A7, APOE, IL6R, ACACB, RASGRP3, S1PR1, UGT1A4, CAPN1, UGT1A8, F12, SLCO1B3, ADAMTS6, VEGFA, KBTBD2, CDK6, CCND3, APOA5, FBN1, FIBIN, SPEG, ALPL, COL4A1, TNFSF13, CETP, CACNA1S, NISCH, SLC22A2, SIGLEC1, IL4R, APOB, F5, GPR101, UGT1A10, TF, NPC1L1, F7

Column: 41588_2024_1913_MOESM3_ESM.xlsx-ST14_Druggable_PPI_0_1-Unnamed_12
Genes (461): SLC6A13, C3, PKN2, CX3CL1, FFAR4, PLD1, LTBP3, GPR139, CD79B, SLC12A5, GSTM5, HAPLN3, ABCC1, DNMT1, ADAMTS10, KCNN4, IL16, NR1H2, MMP2, SLC12A2, SLC39A5, FGG, PEPD, USP2, IL1B, BCL2A1, SLC6A16, CD160, NRG1, APOA1, BOC, FBN2, SCGB1A1, STKLD1, ELOVL6, SLC7A5, ENPEP, CD300LG, CD226, RPN1, MYLK2, MAP3K5, SLC22A13, TPO, IL40, FURIN, LIPG, EMC10, LAMA2, NAPSA, TYMP, KDM4C, TGM1, ADAMTSL3, CYP26C1, AKT1, SPN, THRB, COL4A2, GRIN3A, PIK3R1, GP1BB, IL7, CDH3, GPR35, F11, SIK3, GDF5, BCL2L1, DHODH, S1PR1, STK3, CNTFR, SLC67A1, APOA4, AQP4, ACKR2, CASR, LYN, LOXL2, WNT2B, DPP8, TRPV4, DPYD, EGLN1, LOXL1, IGF1R, KCNK3, CD276, F10, SERPINB9, ELN, FLT3, NMT1, CXCL2, HAMP, KCNJ8, DLK1, LILRB5, ST3GAL4, HGFAC, APOB, CCL24, NLRP3, PSMA1, SIRPA, CXCL12, RPN2, MAPK11, PF4V1, SERPINA5, PTPRF, ATR, FCRLA, MRC2, PRLR, PIK3C2A, GGT7, CYP2A6, FBLN5, CD36, MAST2, IL6, NPR2, CETP, USH2A, ADH1C, ATP4B, GPA33, PIP4K2B, COL4A1, CES4A, LIPC, SIRPB1, EPAS1, ACE, EPOR, TNFRSF13C, CD163L1, RASGRP3, OXSR1, CXCR5, TTBK2, MAPK4, KCNJ11, CPZ, PKLR, NCOR2, SBK1, F5, ITGA4, KLRK1, CYP17A1, GLI2, COL25A1, PRKG1, SCN4A, VEGFA, TH, NRG4, CSH1, MFAP2, HRG, FLT3LG, KCNJ15, IL33, CYP8B1, CSF1, PKD2, CD164, TF, FCGR2A, ERG, TFRC, GSTM2, NDP, CALR, NOX4, SEMA3C, AMHR2, CRP, MASP1, PDE4A, CYP19A1, CAPN1, SLC6A3, CELSR2, SERPINF2, LIFR, SIGLEC11, LRP1, GLRA1, ATP4A, NQO1, COQ8A, ABCC8, CATSPER3, SLC12A7, PDE11A, SERPINE2, SV2C, GPR20, ADCY5, TUBB4B, PCK1, GSS, PPM1B, KCNN3, GIPR, FGFR2, CSK, NRXN2, CCR2, LAMA5, RYR1, ALDH1A2, ABCB1, MAPK10, KCNK7, LTBP1, PRKACB, MMP15, IL5RA, IL6R, PTPN11, GYPA, PRSS3, FDFT1, LPL, GAPDH, SIGLEC1, WNT9A, ACTN4, GALNT2, INSR, RGS12, TGFB2, GBA2, KIF11, ITGA2B, RRM1, RSPO3, CSF3, LILRB2, PDE8A, RXRA, TTN, OSM, DRD5, BCL2, ACTN1, TNFRSF13B, EGLN2, PPARG, APOE, SYK, PRKCE, PLA2R1, BRCA1, SENP7, CD69, PTK7, SLIT3, NAT2, TPCN2, TLL2, FCGR2B, M6PR, PTPRG, NPR1, BDNF, CACNB2, MAG, KAT2B, LGALS3, CDC42BPB, IGFBP4, OR13J1, HHIP, PXDN, GLB1, HSD11B2, UCN, GALR1, EFNA4, FNTB, FES, ITGA1, KCNH6, DMD, ROCK2, IGF1, DKKL1, KLF5, FGF5, SIRPG, ENPP2, SV2A, ABCA7, KLHL26, MCL1, ASGR1, APOC1, NFKBIA, PYY, LYPD5, CCND2, ABCA1, LPAR5, GGT5, PDE10A, CHUK, CSF3R, CDKN1A, GHSR, DOT1L, LIMK1, ULBP2, CHST11, WNT7B, PTPN2, GPR19, INS-IGF2, ADRB2, TNNT2, CD28, MPL, TNFRSF10C, PLG, HDAC9, CPS1, NECTIN2, IL7R, CNTN4, ACACA, GNAS, KCNA2, HCK, CDK6, CYP2A7, CCR6, NRXN1, MCAM, FGFR1, CHEK2, CXCR4, KNG1, PDE7B, ESR1, AEBP1, MAST1, CES3, KLHL18, RORA, SULT1A1, DHRS9, GAS6, KLRC2, ADH1B, EIF2AK3, ATP2A1, CD163, PLAC1, KL, TNFSF11, TERT, HMGCR, UBE2N, B4GALT1, GZMB, COL21A1, FCGRT, RNASE7, MTNR1B, YES1, TOP1, PAPPA2, RARB, STK11, SLC22A7, ALOX15, AHSG, YWHAG, ULK2, WNT4, ROS1, NRTN, AZIN1, IL3, DNMT3B, FAM20C, FCGR2C, CRISPLD2, SLC22A14, LPA, ITPR1, SIRT1, CCND1, ICAM1, LRRK2, GC, APOH, ACVRL1, ABCB11, ADAMTS3, ALDH2, ADAMTS5, APOA5, ABCC4, NID2, PCSK6, UMOD, OBSCN, P4HB, C1S, PLTP, LPAR1, NR1I3, KCNQ1, SCARB1, LIMK2, EPX, GLP1R, MAP3K1, PKN3, CD22, RORC, PDE3A, CACNA1D, CCDC3, HDAC5, S1PR4, CPN2, CSF2, WNT9B, SLC4A1, TNFRSF8, TUBB1, GP5, FCGR3A, KLKB1, PODN, CYP26A1, QPCT, APOC3, AOC1, LTBP2, SMAD3, ST6GAL1, PAM, PLA2G12B, MAP3K12, PLOD1, BLK, ABCC2, JAK2, EGF, WEE1, GPR39, SMOC2, CCK
